Source: Rummagene, which extracts columns of genes from supplementary tables. Genes are given as human symbols even where the study used another organism, and not in the table's order.

Genes (12): SOCS1, SOCS3, ATF3, ZFP36, CCNE2, E2F1, NR4A1, FOS, NR0B1, IGFBP3, TNFAIP3, BHLHE40
Column: pcbi.1008223.s009.docx-0-Cause_Gene
Caption: we highlighted 16 gene pairs with experimentally validated interactions (Fig 5, S2 Fig, and **S7 Table**)  Gene pair information from Fig 5.Shown Data Set indicates whether the gene temporal profiles in Fig 5 are taken from the original exposure data or unperturbed data. The edge type indicates the gene class of the causal and effect gene; for example, I → M indicates an edge from an Immune causal gene to a Metabolic effect gene. I = Immune; M = Metabolic; T = Transcription Factor; A = Any gene. Related to Fig 5.(DOCX)  Click here for additional data file

Genes (14): CD44, ESRRA, IRAK2, EGFR, CDH1, HIVEP1, MDM2, IRS2, ATF3, YWHAH, VHL, HSPA1A, RXRA, CDK2
Column: pcbi.1008223.s009.docx-0-Effect_Gene

Paper: PMC7875426
